Paper: PMC11069289
Gene lists read by software from the paper's tables and supplementary files (Rummagene). Names were converted to human gene symbols, whatever the organism studied; row order is not kept.

Column: 12864_2024_10304_MOESM1_ESM.xlsx-DEGs_in_each_group-Gene_name
Genes (2111): ACSM3, ATP6V0A4, PAQR8, CDRT4, CIMAP1D, GPR88, TMEM154, PUS7, RSPH14, DOT1L, TMCO5A, MS4A13, KCNH5, SCD, ZMYND12, GRIP1, REEP2, NETO1, EPS15, EYA2, C9orf72, FTSJ3, DNHD1, AGBL5, DLX4, FAIM2, TERB1, MPP2, SAXO4, NCOA7, HYDIN, HOXD1, TNP2, LYPD1, EPHA10, PMP2, HLA-DMA, BMP3, FYCO1, ZNF385B, TMEM201, SPC24, STARD10, MARCHF10, MPHOSPH6, TEKT3, GMFB, ANGPTL4, AIRE, ILDR2, GLT6D1, MMP7, VLDLR, BHLHE40, FHL2, CAMSAP3, ABRA, MAP7, SORBS1, SLC19A2, CYP39A1, LIX1, TTC39C, SDAD1, ELOVL2, FOXO6, DCTPP1, BAG3, HES5, CCL2, GDF10, TPM3, PTPRK, ESRRB, LRRC23, PAQR5, C11orf71, PLA2G4F, RASGEF1A, MMP19, TAF4B, PKD1L3, ACSL1, RAB27A, COL4A4, METRNL, NCMAP, SLC39A7, MFAP3L, FAS, CFAP57, ESPN, ARID5A, C3orf18, CFAP144, AREG, PPDPFL, EPHB2, TMIE, PYCR1, FGFR1OP2, HIPK4, GARIN5A, AP1AR, RNF145, LEMD1, CNTNAP1, SEC62, ZFP90, ZNF654, WDR27, PSMA5, KLHL14, CD83, TTLL8, TMEM80, LMTK3, TTC14, FAM227A, SRGN, NIBAN2, SLC39A10, NR4A3, TPX2, ANXA1, PLK3, IGFBP2, JHY, CYP2S1, PTCRA, RNF17, ARHGAP36, TNIK, FAM217B, FBXO39, ZSCAN2, PNISR, CSTF3, TEX29, LRRC8B, SLC37A1, PLEKHF2, IFT74, SCP2D1, FOS, C2, VIPR1, TEKT2, LY86, C1QTNF2, CKMT2, STK36, BICD1, CENPW, HOOK1, TIPE1, NT5DC3, ZYG11A, MFSD6L, GGN, CIMIP2C, LCAT, CDH22, LRRC73, DNAH9, TP53TG5, RFX2, CFAP221, DLEC1, ABCC2, LYRM2, KRT4, STAP2, TEX50, ZMYM6, CA2, CLEC4A, ITGA4, MYL10, PPP1R42, ST6GAL1, CFAP77, CACNA1I, LIMD2, NME8, VMO1, TRIM6, ADGRB2, RTN4R, FOXM1, COX6B2, ZNF292, MXD1, ABCD2, CCNT2, SPACA4, FAM110B, GSTO2, PAG1, PRSS35, IL17B, OSTM1, RIPK4, UFSP1, CDH12, NME6, RFX6, SLCO4A1, FGFR4, NIPSNAP3A, GRIN2A, ACCS, CEP135, IDH2, CATIP, MYEF2, FGF6, MYH3, FRMPD1, ADAMTS4, HEBP2, PAWR, TRIL, RYR2, KCNA2, PDK4, HS3ST2, FBXO17, PPP1R27, KCNH2, PCDHGA7, KIRREL2, CD274, CFAP99, USP36, TMEM171, BTBD16, ABCB4, TBATA, C10orf120, AGTRAP, CFAP61, C4orf51, S100B, DNAH8, SFMBT2, STK32A, TEX46, YRDC, SHCBP1L, VILL, FOSL1, GLYAT, ANKRD9, DNAJB13, DPP6, BTBD8, METTL21C, KLF15, CENPF, CCDC80, CAPN7, FAM194C, NXPH2, SPMAP1, EGR1, SLC35F2, ARRDC2, CA12, KIF2C, CD24, LRATD1, KLK10, DPYSL5, BLM, SARDH, ARSI, SLC52A3, CNNM1, MPO, CRYZ, RELT, ABCC12, TPMT, HMOX2, ABCB9, GIPC3, GUCD1, RBKS, C8orf88, AKAP4, PGM1, RGS9, FGF12, KIFC2, CSPP1, SYNPO, UBXN10, JAK2, CRYBG2, ZNF385C, C22orf23, SERPINA5, TNC, FBXL22, CFAP45, ICOS, LPIN1, LPAR6, RASD1, HSPB1, STPG1, MORN3, FAM184A, DUSP10, CDCA3, KCNC1, EFCAB6, KCNMB3, SPAG4, SMC2, BUB1, KLHL10, RASSF8, TDRD6, SORCS1, TSKS, SUN5, GPCPD1, FREM2, PIK3C2A, SYCE2, PCDHGA6, TNFRSF21, IBA57, RHBDL3, PLPP7, IFT52, UGT8, TSPAN12, SPI1, CITED4, SLC9A1, AZIN2, TEKT5, SNAPC1, SAMD4A, MMP16, CEP290, AGMAT, UTP3, PPP1R14D, TLDC2, CENPU, RALGPS2, TH, TSSK3, ERICH6, PEMT, KIAA1671, IGFBP5, UHRF1, SAXO1, SBK3, ADAD2, STK32B, NOL4, CHRNA1, ELOVL6, FST, CATSPERG, ASB2, OAZ3, FAM229A, FBXO48, SLC3A2, PITPNC1, APOLD1, SULT1C3, FZD9, CFAP119, ARG2, ELAPOR1, PTPRJ, CENPQ, DNAH1, FBP2, CYP46A1, HLTF, TENM2, EGR3, P3H2, WDR43, PERM1, PGM2, ALLC, DES, PHF7, CYSLTR1, FBXO30, CHCT1, AIF1L, VCPKMT, CCDC40, FSCN3, VEGFB, SPECC1, PUM3, TLR2, POPDC2, NUPR2, GAS1, ACTRT3, FEM1A, KLHL34, MIEN1, XKRX, STBD1, POLK, HRH1, HOGA1, THSD7A, SLC7A8, RERE, GPR183, LRRC14B, OVOL1, ODF2L, PDZD9, SPSB2, USPL1, LRFN4, SPAG6, GPR18, MCHR1, STOX2, BCLAF3, CST6, BAG2, ACOT9, LRRC20, CCL26, ANKRD6, TYMS, RAB38, VSTM2L, EDN1, MZT1, FBXO41, TLE1, RFX3, LMOD2, UST, DNAI7, SLC48A1, CCDC181, ERICH2, NEK6, MME, RSPH1, PASK, SOX11, SEC14L5, CLGN, MKX, HILPDA, PITX1, TRIM9, SEMA4D, IGSF6, IZUMO4, TIGAR, TMC5, SFRP4, EPHB1, SPATA16, RND1, FUCA2, ALDH1A2, ERICH3, EGR2, THAP8, PGK1, FAM216B, PDHA2, CCNJ, LY6E, CCDC185, SLC35A4, DDX25, TRUB1, CCDC63, EGFR, CCDC27, RSPO3, PLIN1, PELI2, STARD4, NR5A2, ACTRT1, CCDC14, AKAP5, NR2E1, OSBP2, CARNMT1, CSPG5, XIRP2, DHCR24, CA3, JMY, TRIM17, RERGL, PAFAH1B3, PPP1R3C, STPG4, RRAD, ARHGAP44, AXDND1, AP5M1, ZIC4, CHRM1, RASSF5, GPR17, PTGER4, MORN5, MBLAC1, GNG4, CFAP107, ARL4C, ATAD5, CAMKV, ATOH8, C1QTNF4, LMTK1, TGFB3, ZBTB10, COLQ, TROAP, PPM1K, DAW1, SLC41A2, SMIM5, ALK, RELL1, TBC1D20, VPS37B, CD164L2, EN1, PRRG1, THAP2, TEX47, SRGAP3, PFN3, FBXO44, SMPD3, ESPL1, SYT17, CCDC158, CCDC197, DPY19L3, E2F4, CAPN10, C20orf96, SEMA6C, CSRNP1, CRYBB2, BNC2, HSPB7, CIMAP1A, SHISAL2A, RASSF10, NR4A2, B3GNT2, CELF3, C5orf15, CIMIP7, KIAA0513, ENKUR, HCN2, PIGO, CPXM1, SATB2, SACK1G, TBC1D21, SRFBP1, EFHC1, TULP2, TLX2, WT1, REEP6, ACSS1, PTGER2, ACSBG2, DRD1, MYL3, ZC2HC1A, ARHGAP22, VWA2, MSR1, ZNF197, MAP3K8, IL31RA, MTRF1, DNTTIP1, TMEM229B, ATP6V0A1, PTGER3, MAP3K14, KCNT1, TPPP3, CIP2A, CCDC60, LIPM, SHROOM3, SNCG, DAZL, CHRNG, TDRD5, GPR157, NBEAL1, ARSG, IER5, ZNF879, HUNK, DYNLT2, PRKRA, CHRDL2, NPAS1, ZMAT4, SESN3, FNDC5, COL8A2, GDNF, SMPD2, ZNF541, GPX3, LMCD1, SLC38A3, DNAH2, NCAPG, FBXO47, CEP57L1, SPMIP8, FBLL1, NOL7, MAMDC2, ZNF581, GRIN3A, IER3, B4GAT1, SLC3A1, FMN1, TRAF3IP2, SPRED3, SDS, PLSCR5, GNL2, PANK1, DNAJC5B, KIT, UCK2, CTSS, CCDC28B, RYR3, TMEM81, KITLG, RUNX2, ATP8B3, AKAP3, PM20D2, EDIL3, WDR75, MPZ, GXYLT2, PTPN3, THRSP, ALAD, SPATA6L, ST8SIA4, KLHL27, ADAMTSL4, FANK1, ERCC6L2, DNAJB5, L1CAM, ACOT11, ZNF518A, TLCD5, SNED1, FAM89A, CFAP74, GALNT13, PARP3, ACKR5, MIB1, UBE2U, FOXJ1, ATP7A, ZNF772, FGF7, CFAP418, HSPB6, MXD3, KIF20B, ORAI3, IL23A, TLR7, PTGS2, CCDC136, INSYN2B, USP44, MICAL2, EYA1, TMEM26, GCGR, GLCE, TUFT1, FLNC, DGAT2, LRRC17, HS3ST5, HYCC1, ATG9B, MAK, FRMPD4, TMEM151A, SSX2IP, ZAN, RGL3, ICA1L, EPHX2, MBOAT1, CIMAP1C, USP5, ST6GALNAC4, CFAP52, NHERF1, SMAD9, QRICH1, UNC119, KIF6, SPATC1, SERPINE1, C5, AKAP1, MCRIP1, MDFIC, AKT3, PLK1, EFR3B, ANKRD13B, PRPF40A, PDS5B, SERP2, GALNT12, PLP1, EML6, HORMAD2, CDC42EP2, WNT16, ITGB3BP, MAP3K9, FHAD1, IL33, ZBTB1, FBN3, KCNA6, GORAB, RAPGEF4, SLC25A48, NEK2, BRIX1, KIAA0753, ACTG2, ZDHHC19, DAPK2, ARMC2, PHACTR2, RAB3A, SOX4, MMRN1, ATF7IP2, C7, PCGF6, IRF7, KIF18B, SLC60A2, PGBDF, DNAJA4, ITPRIP, ZRANB2, BDH1, ADAM23, KLHDC7A, SKA1, KLF6, NXPE4, TM4SF18, TTLL9, ATP1A4, CXCL8, CYP1A2, DRAXIN, NRAP, CCR9, MOV10L1, DUOX2, STAT5A, ACSBG1, H2BC26, ICAM5, BRDT, ODAD2, MS4A8, RASL10B, DLK1, ROGDI, ERBIN, HAS1, CCT8L2, TRPC1, HOATZ, XYLB, ACSS3, JUN, GAN, NICOL1, ING2, CFAP43, CKM, TMEM210, KRAS, SIM1, ASB10, MYMK, CIMAP2, MYBPC2, AK5, ABLIM1, CD1E, KIF24, PAQR9, IQCH, PHKB, CDCA2, CDS1, SLC2A8, INSL3, TBC1D12, EDA2R, C4orf17, INSYN1, GSG1, ODF1, FAM76B, GARIN4, C10orf62, BTG2, WDR62, KL, SLC25A21, LONRF1, RGS7BP, PHEX, ATF3, HHEX, CFAP126, FKBP6, CEBPD, WDR93, TENT5C, TNFSF14, SLX4IP, SPATA6, SPACA1, UGCG, FGF9, NAV2, B3GNT3, MATCAP2, GABBR2, ZBED5, ANKEF1, KHDRBS3, MS4A5, TMPRSS6, FRMD3, TTLL2, DYNC2H1, ZSWIM2, DNAAF1, GPRC5C, MB, SLC25A13, KRR1, EPB41L1, SNX16, ABAT, TRPC6, GCNT4, IL4I1, TNNT2, CCNL1, PLAAT5, TSNAXIP1, H2BC4, PHOSPHO1, HSPH1, GAS2L3, MAEL, CIT, CDHR5, SLC38A2, ARHGAP28, KIF2B, SGMS2, COL14A1, ENPP5, ZNF711, CDC42EP3, BRIP1, CD109, CPA1, KCNA3, P2RY6, PIWIL1, SELP, CASP7, RUNDC3B, SDHAF1, LGALS1, PALMD, IFITM5, MPZL2, PPRC1, ATP6V1E2, ZNF214, PFKFB4, STXBP5L, HEY2, MAFB, ADAMTSL1, GK2, KATNAL2, SORCS3, RBBP8, GRAMD1C, ZC2HC1C, KERA, CRTAC1, ASB4, SIM2, SUCO, MMP9, PPP1R3E, P2RY1, CRHR2, CUX2, ACTR6, EVI2B, SOX30, DUSP5, CCNF, SYCE1, SLC9B1, CORO2B, ADAM30, TGDS, BRICD5, ZNF268, CALN1, SAYSD1, ORMDL3, PGP, ARMC7, FGF14, GALNTL5, SRR, SYNGR4, ROS1, SLC4A3, MARVELD2, KLC3, TMOD4, ZNRF4, TEX38, TMEM120A, FANCI, GADD45A, ESR2, TFPI, ATP4A, SPAG1, PALS1, SPATA45, SLX4, TMEM86A, FAM131C, SPMIP5, SPATA20, ZUP1, GPAM, ATP2A1, PRSS37, LINGO1, DNALI1, ETAA1, OXR1, CDC7, DOK2, H2BC18, SLC12A2, TCIM, ALOX12B, GPR135, SERINC2, SPATA17, ARK2C, PURG, FBXO40, ZBBX, CBY2, S100A8, ACTL9, TRIM52, TEC, TSGA10, GSTT4, TSACC, ACACB, PEBP4, DYDC1, BCR, PGK2, ZMYND10, HOOK2, KRT8, CNTN2, PDLIM7, SPMIP11, CEP152, FOSB, RPL10L, CSF1R, GNAZ, RASAL2, COX7A1, PHKA1, NELL2, UCHL1, PRPS1L1, GPX2, ASB9, C16orf46, SIAH3, ZBTB7C, PIM1, FAM78A, CCDC70, PERP, ACSM1, CRYBG3, ZNF570, TDRD9, ASB18, ZMYM5, SH2D4A, MAMLD1, ASS1, PAK1, LOX, CPNE9, DPYSL3, COX7B2, CFAP69, RHCG, ESRP2, TDRKH, NTMT2, PCDH12, ZBTB20, MYOZ2, SEL1L3, RIBC2, RIF1, SH2B2, SOCS3, LRRC4C, C16orf89, CREM, BARX1, ACSF2, OSGIN1, OIT3, SNAI2, LBX1, TRMT10A, CCNA1, FABP1, SPMIP9, MT-ND5, RCAN1, PLCZ1, GRIP2, TSSK6, CFAP95, ALOX12, RASA2, SPA17, DOCK11, CCNB2, PLA2G4E, ZFHX4, SLC7A6, ZSCAN31, EML4, CYB5R2, ABCA7, IQSEC3, STAC2, CHKA, SGSM2, CFAP97D1, IFT80, SLC6A11, SLC43A2, NFASC, AK8, WBP2NL, GRIN2D, CCDC112, ARHGAP42, SPATA19, OSBPL10, BCL3, ABCG4, KCNK4, S100A2, PI4K2B, RAD51AP1, ACKR4, TIGD7, RANBP2, ADCY10, SPESP1, EYA4, CCHCR1, AMIGO2, ELMOD1, PRDM1, TGIF1, AMPD1, TEX14, NRCAM, NEIL1, TRIM36, AHI1, MRPS6, RWDD2A, CCDC42, MEOX1, PLIN2, PHF24, CD101, TNNT1, RNF207, COLEC11, YTHDF2, CDK20, SPMAP2, OTUD1, IL1R2, RICTOR, PRSS8, ECM1, HSPA8, STEAP2, EFHC2, CFAP90, UCP3, TNFRSF12A, TAF6, VWA5A, OSCP1, AGTPBP1, RIPPLY3, RNF182, C15orf61, TRMT13, ADAMTS7, ACRBP, AGPAT2, SOX9, PKP1, RPRM, PUS1, COX8A, CCDC86, DEPP1, RBM47, AFF2, SGO2, PPP1R16A, ATP2B3, TMEM59L, OSMR, PCBD1, DCLRE1A, CIB4, MIDN, C6, TMF1, RGS22, PDCD1LG2, CROT, AQP8, TMEM178A, DNAAF11, MYH7B, DNAH7, C11orf16, ANKRD37, SERPINH1, ADGRL4, CETN1, GARIN3, PLCB2, TTLL5, EFHB, MAPK4, ID1, SMC3, SACK1F, ITGBL1, GBGT1, ALOX5AP, SELL, ATL1, SERPINA1, SULT1C4, UCP2, BPIFA3, HSPB9, TMEM200C, FAM91A1, KRT80, SPAG17, MYL2, SOAT1, GULP1, CTSC, VWA5B1, HSPB8, CCDC146, HBEGF, INHA, TMEM190, SLC25A33, ATP8B4, MTCP1, CADM1, ARHGAP33, TRNP1, BCL2L12, FOXD1, SHISAL1, NIPAL1, IP6K1, ASB17, DHRSX, CTXN1, LRRN3, TEKTL1, SEC14L3, HIF1A, C10orf90, SENP7, EXOC6, HHATL, EMILIN3, RAB11FIP1, NCKAP5, CLMN, FAM13C, CDC42EP5, CDK18, P4HA3, PLN, KIF27, MOB1B, CFHR5, GPSM2, MYH7, TPPP2, TCP11, CCDC157, PYGM, KCNA4, SLCO5A1, TTLL10, CAPN5, NHS, UNC80, C8orf74, FHL3, WDR4, LRG1, ADAM32, E2F8, P4HTM, TMEM121, GAL3ST4, CFAP161, ZFP82, ASB12, PTH1R, HOXD9, LCA5L, VEGFA, CA4, IGSF10, PIBF1, CD86, ACAN, CCDC88C, DYDC2, GDAP1, NRG4, CRB1, FGF18, LCLAT1, SLC4A7, RNF151, KIAA2012, CTH, GARIN1A, STK33, ZFP37, LRRC52, GPNMB, RUNDC3A, PCK2, DNAJB4, CHGB, CCN2, ZCCHC10, SLITRK6, P2RY13, TNP1, LRRC36, KCNN1, TDRD1, AFMID, MKRN2OS, WNT3, NEURL2, LGALS16, TRERF1, SMKR1, CHRND, SORD, CILP, NMB, SPACA9, C16orf86, FAM170B, STS, RASEF, HDX, MID1IP1, SPATA25, SYNPO2, LIN7A, IL17D, HASPIN, SPIDR, ODF2, HIF3A, SPP1, CMKLR1, PLEKHM2, THOC6, KLHL30, TMT1B, SLCO6A1, ITGAE, ZNF358, CCIN, DHRS7C, PKDREJ, GPM6B, SCLT1, IRGC, MCTP1, SMG1, FAM186B, FNIP2, RAP1GAP2, LPL, SLC39A5, GALNT3, AK1, TTC12, PPP1R3B, ETV4, SLC30A3, UNC5CL, SNAI3, YES1, CYTL1, RRP9, RMI1, NDRG4, MYCBPAP, SH3RF2, SLC27A6, BAIAP2L1, CYP7B1, TTC21A, GLB1L, CIMIP4, FBXO32, ADRA2A, SLC25A53, MELTF, PPARGC1A, RILPL2, STMN2, MBD3L1, CRISP2, LHX2, SLFNL1, GRIA2, DPY19L2, ZFR2, NRM, FZD7, ZFAND5, GARIN2, HSF5, LELP1, CPVL, ULK4, MMP15, SLC38A6, DUOX1, CPN2, ANTXR2, VGLL2, MYOG, VNN1, DKKL1, LRMDA, ANTXR1, XIRP1, CRYAB, ATF5, YBX2, VSIG1, MTMR7, OTUB2, SPACA3, NPTX2, PPM1E, EEF1A2, VSIG4, EBF4, FGF11, TACR3, C3, ADORA1, HSPA6, CIDEA, DRC11, TEKT1, TNNI1, NR6A1, EPCAM, BEND3, CRIP3, ADAMTS1, CNTD1, CDO1, ARHGDIB, DMRT1, NT5C1A, KCNC3, ALDOA, RFLNB, ZNF624, CAPZA3, TMEM239, TBC1D8B, LRRIQ4, RFX4, RBM43, IL36R, AQP4, WFDC1, PRR30, NME4, DLX2, PTRH1, RSPO2, CCER1, NUDT7, LIMA1, MCFD2, GCHFR, IQCF1, PLCXD2, ATCAY, SAMTOR, PROX1, MYH15, TESMIN, GLP2R, RYR1, ABCC5, PDE7A, C9orf43, ACTC1, MYOD1, SUN3, PRG4, CYP4F22, ST3GAL3, DYRK3, FANCD2OS, RUSC2, DNAJC5G, ASB5, MVD, ALDH1L1, YOD1, HABP4, PLPPR2, GLT1D1, RSPH9, NHLRC1, TMCO2, CLSTN2, KIF3A, CCDC69, IKZF2, TG, ABHD2, JAML, HHLA2, SAMD15, LRRC43, ELF3, STAT4, LRRC15, TLCD2, FAM187B, ITGA2, TC2N, RPAP3, PTPRN2, G2E3, ADARB2, CFAP68, EPHB3, RAB11FIP4, HKDC1, TNNI3, SMTNL2, USP1, MGAT2, TMEM144, ACTL7A, SEPTIN12, MYL6B, ZDHHC21, TEX35, CCDC87, HDAC11, DDAH1, RNF32, NMRK2, CREB5, ANKRD2, LAMC3, MMEL1, C20orf141, MEI1, ATP8B1, FAM178B, ARHGAP35, HOXC6, PARM1, TTC16, AOC1, DPP4, CENPC, PLAUR, KCTD19, SEMA3C, TWSG1, UBE2QL1, SPATC1L, ABTB2, FAM171A2, CD163, LMOD1, SOX15, SLC1A4, THEM6, PLXNC1, PVALB, APBA2, SH2D5, IQCF5, ACOT7, KIF21B, CFAP263, PMFBP1, SQLE, NAMPT, FGD4, RRS1, LRRC18, PWWP3B, LRTM1, FOXO1, SLC1A2, GABARAPL1, MOSPD3, RAB20, VEGFD, TNNC1, CIB3, HEMGN, DNAH10, INTS6, NLRC4, RPGRIP1, RNFT2, GABRA4, BLNK, HES6, FKBP5, TSGA10IP, FMO3, FAM222A, DOK4, CDK1, MLC1, FNBP1L, RCOR2, PTPRF, C1QTNF6, HDGFL1, ASCC1, PLAG1, TRMT6, GEM, RALGAPA2, HPCAL4, ENO4, RAB15, CAVIN2, CCDC18, TOMM34, SLC26A8, PDGFD, NCEH1, CYP1A1, AOX1, ATF7IP, STC1, STK10, UNC13A, ABCG2, SPPL2C, FAM133A, CD93, AKT1S1, DNAI2, TRIM42, IQCF2, AHSP, CNKSR2, ARHGAP9, CYP27A1, PSAT1, GNG3, RTL9, CDKN1A, CDH1, UHMK1, GALNT17, H2AC6, FOXP3, KCTD17, CASQ2, TM7SF2, RAD51C, S100A1, ACRV1, GPR143, PLEKHA5, TRIB1, ALOX5, RGS8, POLR1G, LRRC3, BCL2L14, STK39, TMEM217, MYLK4, EXTL1, ECEL1, PRKCD, RESF1, LRRC63, CSF1, HOXA4, SERPINA12, SPEM1, ZIC3, CCN4, CYP2B6, MYOCD, MROH2A, AIG1, DPM2, PPARD, WIF1, SPATA4, HSPA4L, SLC19A1, LIN9, FNDC11, C2CD5, CHORDC1, KSR1, GARIN1B, ATRX, CISH, FANCG, NRK, CEP85L, RTL1, BARX2, MSS51, PKM, LRRC46, TPBG, HTR4, KCNN3, NSUN7, NR4A1, NECTIN4, NCAPD2, PROCA1, DKK2, CFAP54, SYT3, APOA5, TSGA13, IFITM10, LDLR, FREM1, TRIM2, PITX3, KAZALD1, ZP2, ST6GALNAC2, CCDC71L, CENPT, GRID2IP, ELOVL3, POLR3E, LRP4, KANSL1L, C4orf54, GPR20, CBARP, DMRTC2, CFAP141, MLLT11, RCAN2, EVI5, CREB3L3, FOXO3, TNFSF13, DDI2, ABCG1, IQANK1, FGD6, WDR89, LIPK, HMGB4, CSF3R, IGDCC4, SLC6A2, CACNG7, MIGA1, XPO4, COX6A2, ROPN1L, C5AR1, SRSF12, TWF2, KIF22, TTLL6, ITGB8, TAGAP, DRC1, SYTL5, MYOZ3, ZPBP2, SESN2, N4BP2, MED12L, GADD45G, JMJD1C, AGRP, CHCHD10, PDILT, PPIF, SPATA46, RABGEF1, NUF2, DUSP6, BMP5, VNN2, CSDC2, UBQLN3, KLF11, MNS1, NGEF, ZIC1, PBX4, ADCY1, PHKG2, KRT15, P3R3URF, BUD13, RPP38, RAI2, DDI1, ANKRD61, TTC23L, SCUBE1, LDHA, ARC, BRWD3, SKAP2, SDCCAG8, COL24A1, HK2, CMTM2, SFR1, SPATA18, ADAD1, SLC22A23, HIPK2, PAK6, FAM135B, IGF1, ALOX15, TSPAN33, PLSCR4, NKAIN1, SERPINE3, TMEM198, FNDC10, FMNL1, SPHKAP, LRP3, DNAH17, SHOX2, AKAP8, GRIN2B, GPR75, SAC3D1, LIN37, CFAP65, PFKL, FNDC8, FCN1, CORO6, CALR3, RGS16, FANCD2, ADCK2, MMP24, ALPK2, KIF11, USP28, LGI3, TSHR, SGTB, FZD10, CCDC150, C10orf71, CNTLN, LPAR3, CD68, MICU3, DRC2, USP50, OLFM2, CAPN11, CDH20, HLA-DRB3, SLC22A3, ESPNL, GJA1, MIOX, FAM43B, PAPPA2, CSRP3, SLC16A6, CEBPG, DDHD1, KCNQ5, DDN, ARRDC5, LRRC34, SUSD1, PFKFB3, DNAJB8, SYCE3, CES2, CLIC4, MACROD1, NKD1, TMEM119, TTLL7, PCDHB14, CFTR, OLFM1, C11orf42, LYPD4, DCLK3, ROR1, CERS3, LYLDT1, F3, MYO15A, P2RY2, SESN1, ZFP1, SUOX, IMPG2, BCAN, MEIG1, PTX3, MYCT1, HOXD8, LZTS1, CERKL, DUSP1, TRIM54, NGFR, MYADML2, TRIM66, HJURP, BRCA1, TFRC, CD302, ITIH4, NABP1, EPHB6, S100A12, TEX9, CLBA1, EFCAB8, FMR1, DPYSL4, CCL24, COQ10A, MAPRE2, DONSON, FAM81B, ZNF628, PRKAR2B, RIPOR3, TOP2A, NEDD4, STAG3, MARCHF11, EPOP, ZMYND15, SAXO5, ENO3, GADD45B, RIIAD1, NAGLU, PRMT3, ETNK2, SLC16A5, MAST3, POC1B, ACOX2, TMEM247, BCAR3, NTM, KLHL40, DERL3, FAM240A, HSD3B7, ADGRG3, NDST3, KCNQ4, SEZ6L, SRRM4, ARMH1, KLHL28, SYNJ2, FAM169A, SV2B, HSPA13, CABYR, SPEM2, REXO5, BSPRY, ANXA13, KRT84, GREB1, DIAPH1, GRHL3, CABS1, H1-0, BCHE, DUSP7, CCDC159, CIMIP1, TTC29, GPHA2, BBOF1, PELI3, PLPPR1, ANKRD55, LRCH2, CCDC66, TSSK2, SPATA31F1, SLC2A13, CWF19L2, C16orf90, CXCR6, MYOZ1, WDR87, TRIM63, DNAH14, ACHE, NAALADL1, GTSF1L, C1orf94, NFATC1, TSSK4, SMARCA1, TMEM63C, FABP3, ASB16, STRADB, CASQ1, PCNX4, GNB3, ACTL7B, ACO1, NANOS1, YEATS4, EFCAB7, LRRC71, ZPBP, DHRS7B, KRT12, GJB2, FAM221B, PGBD2, ZSWIM4, NPTX1, TP53INP2, PLEKHH3, MLYCD, CCDC54, SLC25A34, CCDC106, FER1L5, DHRS9, DNAJB7, SYNGAP1, UBXN11, PCSK4, ZNF644, PLCB1, NCF1, GRB14, LRIF1, H2BC5, SLC16A3, SLC36A3, TRIM69, MAGI2, IFT27, ALPK3, PLA1A, NPPC, PLA2G1B, CLCN2, KRT19, TSPAN2, GFRA2, TENM4, DOCK10

Column: 12864_2024_10304_MOESM1_ESM.xlsx-145_genes_in_Figure_3-Unnamed_1
Genes (114): TNP2, AHSP, MYH7, KCNN1, ACSM3, OAZ3, C10orf62, HSPB7, KCNT1, TNNT1, HMGB4, SCD, ZIC3, TSNAXIP1, MYL2, CRISP2, LYLDT1, PLIN1, ROPN1L, CDK18, TPM3, LMCD1, RAP1GAP2, ADORA1, SRSF12, CDH12, ILDR2, ROR1, HEY2, MAPK4, SEMA4D, CETN1, ACSM1, GALNT13, ABCC2, AOX1, ACKR5, CIMAP1C, LRFN4, SYNPO2, CSRP3, KIAA0753, GLYAT, ACOT7, TMEM151A, SEL1L3, SLCO4A1, SPEM2, MRPS6, DRD1, ARSG, PAFAH1B3, TEKT2, ASB5, SLC19A1, ADGRB2, H2BC18, MB, KLHL34, PITX3, TNNI1, ASB18, RUSC2, GSG1, SMPD3, FRMD3, ATP2B3, DHRSX, GDF10, ACTL7B, TPMT, HPCAL4, COX6A2, SLC6A11, FSCN3, CENPQ, CCDC70, NMB, ZYG11A, LPAR3, ANKRD2, BHLHE40, TAGAP, MYBPC2, CCDC136, NEK6, TNNC1, CASQ1, CMTM2, IBA57, ARHGAP9, CPNE9, ELOVL3, ODF1, FAM110B, RAB15, SUCO, EDIL3, ATP2A1, TLX2, TP53INP2, PLCB1, TRAF3IP2, TNFRSF21, TMEM80, IL17B, ABCB4, SEPTIN12, ACSBG2, TMEM59L, FGD6, DHCR24, KLHL30, DIAPH1

Column: 12864_2024_10304_MOESM1_ESM.xlsx-321_genes_in_Figure_3-Unnamed_1
Genes (242): ASS1, SIM1, GFRA2, FAM131C, LRP4, JMY, BAIAP2L1, CAPN7, EGFR, GAS2L3, NAMPT, PLEKHA5, USPL1, POLR3E, HSPH1, RYR3, WDR75, SLC1A2, COL4A4, ALK, AKT3, SLC22A23, XKRX, PEBP4, RPP38, PPP1R3E, CCDC86, USP36, FRMPD1, PERP, DGAT2, PPP1R3B, REEP2, MVD, PHOSPHO1, CFAP418, VSIG4, LRRC4C, SBK3, IER3, EPHB1, RYR2, FGF14, TMEM119, WDR4, ACKR4, MXD1, UNC5CL, PLP1, PRG4, PPRC1, ABCG4, ODAD2, FMR1, GCGR, PEMT, WDR43, UBXN10, ASB9, LY86, FGF18, N4BP2, C16orf89, CLCN2, CA4, CSTF3, CNTD1, GRID2IP, PGK1, KRT12, PRDM1, SACK1G, DCLRE1A, USP1, PFKFB3, TRUB1, MYH7B, TAF4B, SLC16A5, EMILIN3, FBXO30, TOP2A, RANBP2, SMG1, BAG2, CYP2S1, CWF19L2, PLCB2, INTS6, CENPW, KANSL1L, ABCG1, BRIP1, FGF7, LOX, ANTXR1, LYRM2, PCGF6, SFMBT2, GPM6B, SLC16A6, AP1AR, CHRNA1, HASPIN, NR2E1, CCR9, PUS1, TFPI, PDGFD, TRIM63, CCNJ, FOXD1, ALPK3, DEPP1, NCAPG, CEP57L1, FAM133A, SIM2, TMEM171, NECTIN4, ANTXR2, P4HA3, TMEM81, METTL21C, SFRP4, BARX2, SDCCAG8, SEC14L3, IFT27, SGTB, UTP3, PHKA1, PUM3, TMEM86A, AMPD1, FTSJ3, IGSF10, PGBD2, TMEM63C, FMNL1, DDAH1, MAPRE2, SNX16, ZBTB7C, ASB2, NR6A1, STARD10, TRMT13, GAS1, CFTR, SLC4A7, MMP16, ZFAND5, MCFD2, BEND3, NEIL1, FHL2, SHISAL1, TMF1, EML4, C11orf71, CHRM1, GPX2, FAM13C, RELL1, AIG1, RRS1, PRMT3, POLR1G, STEAP2, DPP6, EML6, CCDC69, ASCC1, TGIF1, MMP24, SRFBP1, PARM1, DYRK3, HDAC11, DDI2, RASD1, DAPK2, OSTM1, NFASC, TMEM200C, ZNF570, MTRF1, MICAL2, C1QTNF6, CRYBG3, CYP1A1, CTSS, SLX4IP, SDAD1, CYP27A1, TWSG1, BRIX1, ACSF2, NOL7, MPP2, GNL2, PHKB, TENM2, MYL3, MEI1, YTHDF2, FANCD2, SERPINE3, SAYSD1, ZFP82, KCNQ5, RRP9, KIF22, SLC2A8, TMEM201, FYCO1, ZFP90, LRRC17, P4HTM, PSAT1, FAM76B, BUD13, HSD3B7, RICTOR, PVALB, C5orf15, ZFR2, FBXO32, RALGPS2, SLC25A33, KIF11, ITGBL1, OSGIN1, GORAB, PPM1K, LRRC15, ZNF268, ARHGAP28, FBXO48, NIBAN2, ZSCAN2

Column: 12864_2024_10304_MOESM1_ESM.xlsx-149_genes_in_Figue_4-Unnamed_1
Genes (122): GNAZ, AHSP, MTMR7, VWA2, CST6, LRFN4, CASQ1, RUSC2, FNDC5, ZMAT4, ANKRD13B, ANGPTL4, SLC48A1, LDHA, NEURL2, LRRC14B, PYCR1, LCAT, EEF1A2, NRG4, ATP2A1, FBP2, PFKFB4, FAM78A, NKAIN1, TM7SF2, PGM1, CORO6, STRADB, ALAD, ROGDI, SLC35F2, SMTNL2, ENO3, SLC16A3, CKM, FZD9, MYOZ3, AKT1S1, USP5, SNAI3, THRSP, RILPL2, MLYCD, PLIN1, DNTTIP1, MYOZ1, LBX1, NME4, GDF10, NHLRC1, NFATC1, SLC25A34, PGK1, DHRSX, DHRS7C, MTCP1, ASB12, CRIP3, TSPAN33, CA2, H2BC18, BHLHE40, ARHGAP35, SERINC2, RAB3A, MYBPC2, ASB16, HHATL, FAM110B, COX6A2, FZD7, CHCHD10, ATP6V1E2, PYGM, CKMT2, INSYN1, FAM217B, PLPP7, PPIF, FHL3, ASB10, ETV4, CES2, FABP3, ALDOA, ACSM1, LRP3, MYADML2, ZNF358, COQ10A, PDLIM7, CHRDL2, MACROD1, ADCK2, NT5C1A, KLHL34, PKM, VSTM2L, IDH2, TAF6, GPRC5C, TMEM59L, FBXL22, CA3, FEM1A, LINGO1, EXTL1, NCAPD2, KCNT1, MB, GUCD1, PERM1, COX7A1, C3orf18, TMOD4, LRRC20, PCBD1, GALNT17, DUSP7, CCDC88C, HIPK2

Column: 12864_2024_10304_MOESM1_ESM.xlsx-125_genes_in_Figure_4-Unnamed_1
Genes (100): LMCD1, H2BC26, NAV2, KCNQ4, PALMD, RNF207, ANKRD2, STAC2, ARC, KIF11, ALPK2, CDC42EP5, RPRM, CUX2, MYMK, METTL21C, CA3, HOGA1, ADGRB2, RYR3, DNAI7, HOXD1, LY6E, MRPS6, NGEF, LZTS1, TC2N, DNAJA4, AGRP, VGLL2, RSPO3, H2BC4, HSPB8, DKK2, TNNT1, MIEN1, SYT17, TOP2A, CERKL, DDN, HOOK2, CASQ2, PTCRA, HTR4, SLC9A1, H2BC5, SH2D5, IL17D, XIRP1, P3H2, KRT80, BCR, DMRT1, LRRC52, FABP3, CRIP3, HOXC6, WNT16, ARHGAP44, BARX2, ESRRB, SPECC1, KLHL40, TNNT2, H2AC6, MAPK4, MYL3, MYOCD, DOT1L, OLFM2, KIF18B, CA12, CRYZ, UBE2QL1, CRYAB, PITX1, GPR75, BUB1, CCN4, UHRF1, CNTNAP1, ACSS1, FHL2, ARG2, MYL2, HS3ST2, MYH7B, SLC35F2, COLQ, TNNI3, RRAD, TNFRSF12A, LRRC34, TPM3, SLC4A3, IQANK1, TOMM34, SIM2, JHY, EPHX2

Column: 12864_2024_10304_MOESM2_ESM.xlsx-WGCNA_Module-gene_name; 12864_2024_10304_MOESM2_ESM.xlsx-DEGs_correlation_DEMs-name
Genes (181): VNN1, LDLR, HTR4, DIAPH1, ACO1, RASD1, ACSS3, BTG2, VSTM2L, EGR2, SIM2, AKT1S1, SORD, STAT5A, TMEM120A, FGF6, LPAR3, SOCS3, PTX3, MYL10, NOL7, GXYLT2, DOT1L, PKDREJ, HIF3A, EXTL1, RIPOR3, PPP1R3B, PPM1K, EMILIN3, NR4A1, SPECC1, YRDC, LGALS1, PLA2G1B, FKBP5, SDS, FABP3, TFRC, ARHGAP36, BARX2, DLK1, ABTB2, DGAT2, CIDEA, FBXO30, TNNI3, VGLL2, FBXO32, ABCG1, ATOH8, PFKFB4, GPM6B, METTL21C, IER5, IZUMO4, FHL2, P4HA3, PCDH12, FST, FOSB, ACACB, PANK1, NME6, SFMBT2, ASCC1, MMP15, ITPRIP, DOK4, FAM13C, P2RY2, CSRP3, IL33, GREB1, PPDPFL, DHCR24, ARG2, AMIGO2, LMCD1, CD93, PDK4, CST6, SLC4A3, OTUD1, ANGPTL4, BDH1, PIM1, GCGR, SPIDR, CA3, GPCPD1, HSPA6, POPDC2, KLHL40, EGR3, SLC9A1, SERPINH1, NAGLU, LY6E, ENPP5, NR4A3, MAPK4, SCD, TRAF3IP2, ACOX2, RAP1GAP2, ACSM3, SPP1, ST6GALNAC4, L1CAM, MYL3, BUD13, MYH7B, TAGAP, THEM6, TMEM80, XIRP1, ZNF385C, ROS1, HOGA1, SLC43A2, DNAJB5, FAS, GALNT12, MICAL2, TLCD2, ESRRB, HK2, SLC19A1, SMPD3, FMNL1, ASB18, TMEM229B, CRYBG3, LIN37, C11orf71, S100A12, DNAJA4, FOXO1, HSPB7, TENT5C, ZNF654, TM4SF18, SNAI3, KIAA1671, MTMR7, MRPS6, TNFSF13, SKA1, CARNMT1, RSPO3, NAMPT, ANKRD2, DPP6, KCNN1, ATP8B1, ZMAT4, PFKFB3, SLC22A3, ATF3, UBE2QL1, PITX3, SNAPC1, FOS, TRIM63, ITGBL1, TMEM201, RCAN1, CROT, ZNF385B, SLC25A33, KCNH2, SLC35F2, GALNT13, ZBTB20, ABHD2, HABP4, HHEX, HSPH1, HDAC11, DDI2
